Source: Rummagene, which extracts columns of genes from supplementary tables. Genes are given as human symbols even where the study used another organism, and not in the table's order.

Genes (57): ABCD3, AGK, AKAP8L, ATAD3A, ATAD3B, ATP5MF, BAD, BCL2L1, CAD, CAVIN1, CYC1, DDX20, EMD, ERLIN1, GEMIN4, GLG1, HDAC2, HOOK2, HSPA1A, HSPA6, HSPA8, HSPB1, HSPD1, IPO7, IPO9, KNL1, KPNB1, MCU, MTA2, OBI1, OSBPL8, PPP2CA, PPP2R1A, PPP2R1B, PPP2R5C, PPP2R5E, PPP6C, PRKAA1, PRKACA, PRKACB, PRKAR1A, PRKDC, RBBP4, SFN, SGPL1, SLC25A10, SLC25A11, SLC25A3, SMN1, SNCA, TIMM9, YWHAB, YWHAE, YWHAG, YWHAH, YWHAQ, YWHAZ
Column: 41467_2019_14224_MOESM27_ESM.xlsx-Fig4A-Prey

Genes (348): ABCE1, ACADVL, ACAP2, ACTB, ACTG1, ACTN4, ACTR2, ACTR3, ADK, ADRM1, AKR1A1, ANXA3, ANXA5, AP2A1, AP3M1, ARAP1, ARGLU1, ARHGEF5, ARPC1A, ARPC1B, ARPC2, ARPC3, ARPC4, ARPC5, ARPC5L, ATAD3B, ATIC, ATP5F1B, ATP5F1E, ATP5IF1, ATP5ME, ATP5MF, ATP5MG, ATP5MK, ATP5PB, ATP5PD, ATP5PF, ATP5PO, AXL, BCL2L1, BCLAF1, BIRC6, BLK, BMX, BOLA2, C1orf35, CALM1, CAMSAP3, CAPNS1, CAPZA1, CAPZA2, CARMIL1, CASP9, CAV1, CAVIN1, CBL, CBLC, CDC42, CEBPB, CFL1, CHD1, CHN2, CORO1B, CORO1C, CORO2A, COX4I1, COX7A2, CPT1A, CRK, CS, CSNK2A1, CYC1, CYCS, DCP2, DDX17, DDX21, DDX24, DDX39B, DDX46, DHCR24, DHX9, DNAJA3, DOCK1, DOK2, DPM1, DPP7, DSG1, DSTN, DUSP4, EBNA1BP2, ECH1, EEF1G, EIF1AY, EIF3K, EIF4B, EIF6, ELK4, EMD, ERBB3, ERH, ESD, EXOSC3, FANCD2, FAT1, FBL, FGFR1, FLII, FOS, FOXO1, FYN, G3BP1, G3BP2, G6PD, GAK, GAREM1, GNAI2, GNL3, GRWD1, GSN, GYS1, H1-10, H1-3, H2AC18, H2AC20, H2AC25, H2AC4, H2AC6, H2BC11, H2BC12, H2BC12L, H2BC13, H2BC14, H2BC15, H2BC18, H2BC3, H2BC5, H2BC9, H3-3A, H3-4, H3-5, H3C1, H3C15, H4C1, HADHA, HDGF, HIGD1A, HIGD1C, HM13, HMGA1, HNRNPA0, HNRNPA1, HNRNPA1L2, HNRNPA3, HNRNPR, HPX, HSP90AA1, HSP90AB1, HSPA1A, HSPA8, HSPB1, HSPBP1, HSPH1, HTT, IPO4, IQGAP1, JUND, KDELR1, LIMA1, LIMK1, LMNA, LRPPRC, LRRC59, MAP2K1, MAP4K1, MAPK14, MAPK7, MAPK8, MAPKAPK2, MAPKAPK3, MAT2A, MBP, MCU, MGST1, MRPL12, MRPL50, MRPS2, MRPS23, MRPS25, MRPS26, MRPS27, MRPS28, MRPS31, MRPS33, MRPS35, MRPS5, MRPS6, MRPS7, MSH2, MTA2, MYCBP, MYLK2, MYO1B, MYO1D, MYO5B, MYO6, NAP1L4, NCK1, NOC2L, NUCLEOLIN, OTUD4, PABPC1, PABPC3, PABPC4, PEBP1, PFDN4, PFKFB3, PHB2, PIK3R3, PKN2, PLD1, PLD2, PLEC, POLRMT, POR, PPM1A, PPM1B, PPM1G, PPP1CA, PRDX2, PRDX5, PRKAA1, PRKACA, PRKACB, PRKCD, PRKCE, PRKCG, PRKCI, PRKD1, PRPS1, PRPS2, PRPSAP1, PSAT1, PSMC2, PSMC3, PSMC4, PSMC5, PSMC6, PSMD11, PSMD14, PSMD3, PTK2, PTPRR, PYCR1, RAN, RANBP2, RB1, RBMX, RHOA, RIN1, RNPEP, ROCK1, RP9, RPL10A, RPL23A, RPL24, RPL36, RPL37, RPL9, RPLP2, RPS21, RPS26, RPS27L, RPS6, RPS6KA2, RPS6KA3, RPS6KA5, S100A6, SART1, SCO1, SEC23B, SGPL1, SH2D3C, SH3BGRL, SHOC2, SLC16A1, SLC25A22, SLC25A3, SLC25A6, SLC39A7, SLC3A2, SLC4A1AP, SLIRP, SMARCC2, SMN1, SNRPD2, SNRPN, SOCS1, SPATS2L, SRC, SRP19, SRSF7, SSR1, SSR4, STAT1, STIP1, STK39, STT3A, SUCLG1, SUGT1, SUN2, SVIL, TCF25, TELO2, TIMM44, TMEM161A, TMOD3, TMPO, TNIP1, TNK2, TOP1, TPI1, TPM3, TPP2, TPT1, TRA2B, TRIM25, TRIM26, TUBA1A, TUBA3C, TUBA3E, TUBB6, TUBB8, TUFM, TWF1, UBE2N, UBE2NL, UQCR10, USP15, USP7, VAPA, VBP1, VDAC2, WDR1, WDR13, WDR26, YWHAG, YWHAZ, ZYX
Column: 41467_2019_14224_MOESM27_ESM.xlsx-Fig5B-Protein

Genes (16): CREB1, FOS, FOXO1, HSF1, JUN, MYC, SMAD2, SMAD3, SMAD4, SP1, SRF, STAT1, STAT3, STAT5A, STAT5B, TP53
Column: 41467_2019_14224_MOESM27_ESM.xlsx-Fig5C-Transcription_Factor

Genes (20): CAV2, ELK4, FYN, GRB2, LCK, MAP2K1, MYLK2, PDPK1, PEBP1, PRKAR1A, PRKCB, PRKCI, PRKCZ, PRKD1, PTK6, PTPRR, RAB5A, RAC1, SH2D3C, SH3GL3
Column: 41467_2019_14224_MOESM27_ESM.xlsx-Fig6A-Bait

Genes (990): AARS1, ABCD3, ABCF2, ABHD10, ABHD14B, ACACA, ACADVL, ACAP2, ACAT1, ACLY, ACOT7, ACOT9, ACSL3, ACSL5, ACTB, ACTBL2, ACTG1, ACTN4, ACTR1A, ADAM10, ADAR, ADH1C, ADK, ADRM1, AGK, AGPAT4, AGRN, AHSA1, AHSG, AIFM1, AKAP11, AKAP12, AKT1, ALCAM, ALDH18A1, ALDH1A3, ALDH3A2, ALDOC, ANKRD28, ANXA1, ANXA2, ANXA3, ANXA5, AP1G1, AP2A2, AP2M1, AP3S1, APOBEC3C, APOBEC3F, APRT, ARAF, ARAP1, ARCN1, ARGLU1, ARHGAP12, ARHGDIA, ARHGEF35, ARHGEF5, ARL2, ARMC6, ARPC5, ASAP1, ASNS, ASPH, ATAD3A, ATIC, ATP13A1, ATP1A1, ATP1B3, ATP2A2, ATP5F1A, ATP5F1B, ATP5F1D, ATP5F1E, ATP5IF1, ATP5ME, ATP5MF, ATP5MG, ATP5MJ, ATP5MK, ATP5PB, ATP5PD, ATP5PF, ATP5PO, ATP6V0A1, ATP6V1A, B4GALT5, BAG2, BCAP31, BCCIP, BCLAF1, BLTP2, BLVRB, BMS1, BMX, BOLA2, BRIX1, BUB3, C1QBP, C1orf35, CACYBP, CAD, CALM1, CALU, CAMK2D, CAMSAP3, CANX, CAPNS1, CAPZA1, CAPZB, CARM1, CARMIL1, CAT, CAV1, CAV2, CAVIN1, CAVIN3, CBL, CBLB, CBX1, CBX3, CCAR1, CCAR2, CCDC88C, CCP110, CCT2, CCT3, CCT4, CCT5, CCT6A, CCT7, CCT8, CD151, CD2BP2, CD44, CD9, CDC20, CDC37, CDC5L, CDCP1, CDK1, CEP192, CFAP65, CFL1, CHAF1B, CHD4, CHEK1, CISD1, CKAP5, CKB, CLIC1, CLN6, CLNS1A, CLTC, CMPK1, CNBP, CNP, COMT, COPRS, COQ6, COQ8A, CORO1B, CORO1C, COTL1, COX4I1, COX6B1, COX6C, CP, CPSF3, CPT1A, CRABP2, CRIP1, CS, CSDE1, CSE1L, CSNK1A1, CSNK1A1L, CSNK1D, CSNK1E, CSNK2A1, CSNK2B, CWC25, CYB5B, CYB5R1, CYCS, DAP3, DBN1, DCAF1, DCTN4, DDA1, DDB1, DDX10, DDX17, DDX18, DDX21, DDX23, DDX24, DDX28, DDX39B, DDX42, DDX46, DDX47, DDX5, DDX50, DECR1, DEK, DERL1, DHCR24, DHCR7, DHX30, DHX33, DHX38, DHX9, DIABLO, DIS3, DLST, DNAAF5, DNAJA1, DNAJA2, DNAJA3, DNAJB1, DNM1, DNM2, DNM3, DOCK1, DOCK4, DOCK5, DOLPP1, DPM1, DPP7, DSG1, DSG2, DSP, DYNC1H1, E2F7, EBNA1BP2, ECH1, EEF1B2, EEF1G, EEF2, EFHD2, EFTUD2, EGFR, EHD2, EIF1AX, EIF1AY, EIF2A, EIF2S2, EIF3A, EIF3B, EIF3C, EIF3CL, EIF3E, EIF3F, EIF3G, EIF3H, EIF3I, EIF3J, EIF3K, EIF3L, EIF3M, EIF4A1, EIF4A2, EIF4A3, EIF4B, EIF5, EIF5A, EIF5AL1, ELK4, ELMO2, ELMO3, EML3, EPB41L2, EPB41L4B, EPCAM, EPHA2, ERBIN, ERGIC2, ERH, ERRFI1, ETF1, EXOC4, EZR, FAM120A, FAM162A, FAM3C, FANCI, FARP2, FARSA, FARSB, FASN, FASTKD2, FAT1, FBL, FBXO2, FDFT1, FDPS, FGF2, FKBP1A, FKBP4, FKBP5, FLNA, FLNC, FSCN1, FTSJ3, FUS, FXR1, FXR2, FYN, G3BP1, G6PD, GAA, GAR1, GAREM1, GART, GATAD2B, GBF1, GCAT, GDF15, GDI1, GDI2, GEMIN5, GIT1, GLG1, GLUD1, GLUD2, GLYR1, GMPPA, GNAI1, GNAI2, GNB1, GNB2, GNL3, GOLT1B, GOT1, GPC1, GPC4, GPX8, GRB2, GRHPR, GRPEL1, GRWD1, GSN, GSTO1, GSTP1, GTF2B, GTF2F1, GTF2I, GTF3C4, GTF3C5, H1-0, H1-2, H1-3, H1-4, H2AC11, H2AC12, H2AC14, H2AC18, H2AC20, H2AC25, H2AC4, H2AC6, H2AC7, H2AJ, H2AX, H2AZ1, H2AZ2, H2BC1, H2BC11, H2BC12, H2BC12L, H2BC13, H2BC14, H2BC15, H2BC18, H2BC21, H2BC3, H2BC5, H2BC9, H3-3A, H3-4, H3-5, H3C1, H3C15, H4C1, HACD3, HADHA, HADHB, HDGF, HIGD1A, HIGD1C, HINT2, HLA-A, HLA-B, HLA-C, HM13, HMGA1, HMGB1, HMGB2, HMGB3, HMGN2, HMGN3, HNRNPA0, HNRNPA1, HNRNPA1L2, HNRNPA2B1, HNRNPA3, HNRNPC, HNRNPCL1, HNRNPDL, HNRNPH3, HNRNPK, HNRNPM, HNRNPR, HNRNPU, HPS5, HPX, HSD17B11, HSD17B12, HSDL2, HSP90AA1, HSP90AB1, HSP90B1, HSPA1A, HSPA4, HSPA5, HSPA6, HSPA8, HSPA9, HSPB1, HSPBP1, HSPD1, HSPE1, HSPG2, HSPH1, HUWE1, HYOU1, IARS1, ICMT, IDH1, IER3IP1, IGF2BP3, ILF3, IMMT, IMPDH2, IPO4, IPO5, IPO7, IPO8, IPO9, IQGAP1, ISG15, ITCH, ITGA2, ITGA3, ITPR3, ITPRID2, ITSN2, IVNS1ABP, JAK1, JUP, KCTD5, KDELR1, KEAP1, KHDRBS1, KIAA1614, KIAA2013, KIF11, KRAS, KRR1, KRT2, KSR1, LAD1, LAMTOR3, LARP1, LBR, LCK, LDLR, LEMD2, LEMD3, LIMA1, LLGL1, LLGL2, LMAN2, LMNA, LMNB2, LONP1, LPP, LRPPRC, LRRC59, LRRK1, LTA4H, LUC7L3, LYAR, MAGEB2, MAGEE1, MAGT1, MALL, MAP2K1, MAP4, MARCKS, MARCKSL1, MAT2A, MAT2B, MCM3, MCM4, MCM5, MCM7, MCU, MDH2, MEMO1, MEPCE, MGST1, MGST3, MLF2, MOB2, MOGS, MRPL10, MRPL12, MRPL15, MRPL16, MRPL2, MRPL22, MRPL23, MRPL24, MRPL28, MRPL32, MRPL38, MRPL39, MRPL4, MRPL43, MRPL45, MRPL47, MRPL53, MRPS10, MRPS12, MRPS14, MRPS15, MRPS18A, MRPS18C, MRPS2, MRPS22, MRPS23, MRPS25, MRPS27, MRPS28, MRPS31, MRPS33, MRPS34, MRPS35, MRPS5, MRPS6, MRPS7, MRPS9, MRTO4, MT-CO1, MT-ND4, MTA1, MTAP, MTCH1, MTCH2, MTMR14, MTO1, MVP, MYBBP1A, MYCBP, MYLK, MYLK2, MYO1B, MYO1C, MYO1D, MYO5A, MYO5C, MYO6, NAP1L1, NAP1L4, NAT10, NDRG1, NDUFA10, NDUFC2, NDUFC2-KCTD14, NDUFS2, NEDD8, NF1, NIPSNAP1, NIPSNAP2, NOC2L, NOLC1, NONO, NOP2, NOP56, NOP58, NPM1, NPM3, NQO1, NT5C2, NUCLEOLIN, NUP160, NXF1, OCIAD1, OGA, OSBPL11, OSBPL8, OTUB1, OTUD4, P4HB, PABPC4, PAFAH1B2, PAFAH1B3, PAICS, PARD3, PARD6B, PARD6G, PARK7, PARP1, PARS2, PDCD2L, PDHB, PDLIM5, PDLIM7, PDPK1, PDXDC1, PEBP1, PELO, PES1, PFKFB3, PGAM5, PGK1, PGM3, PHB1, PHB2, PIK3AP1, PIK3C2B, PKD1, PKM, PKP3, PLAU, PLEC, PLK1, PLOD1, PLPBP, POLD1, POLE, POLR2A, POLRMT, PON2, POP1, POP7, POR, PPFIBP1, PPHLN1, PPIA, PPID, PPL, PPM1A, PPM1B, PPOX, PPP1CA, PPP6R1, PPP6R3, PRAG1, PRDX2, PRKACA, PRKACB, PRKAR1A, PRKAR1B, PRKCB, PRKCI, PRKCZ, PRKD1, PRKDC, PRMT5, PRNP, PRPF31, PRPF6, PRPF8, PRPS1, PRPS2, PRPSAP1, PRPSAP2, PSAT1, PSMB6, PSMC1, PSMC2, PSMD14, PSMD3, PSME3, PTBP1, PTCD2, PTCD3, PTGES3, PTK2, PTK6, PTK7, PTPN1, PTPN11, PTPRA, PTPRF, PTPRR, PTS, PURB, PWP1, PYCR1, PYCR2, RAB18, RAB1B, RAB35, RAB5A, RAB5C, RAB6A, RAB6B, RAC1, RAD23B, RAF1, RALY, RAN, RANBP10, RAP1A, RAP1B, RAP1GDS1, RARS1, RBFOX1, RBFOX2, RBFOX3, RBM25, RBM3, RBMX, RBMXL1, RBMXL2, RCC1, RCC2, RCL1, RCN1, RCN2, RDH11, RHPN1, RIF1, RIN1, RIOK1, RIOX2, RNF213, RNGTT, RNPEP, ROCK1, ROCK2, RP9, RPL12, RPL13, RPL13A, RPL14, RPL15, RPL18, RPL18A, RPL21, RPL22L1, RPL27, RPL27A, RPL28, RPL29, RPL3, RPL32, RPL36A, RPL36AL, RPL37A, RPL38, RPL4, RPL6, RPL8, RPLP0, RPN1, RPN2, RPS21, RPS27, RPS27A, RPS27L, RPS6KA4, RPUSD4, RRP9, RRS1, RSL1D1, RTCA, RUVBL1, RUVBL2, S100A4, S100A6, S100A7, S100A7A, SACK1H, SAFB, SART1, SCO1, SCYL2, SDC1, SDC4, SDF2L1, SDF4, SDHA, SEC23B, SEC24A, SERBP1, SERPINH1, SFN, SFPQ, SFXN1, SGPL1, SH2D3C, SH3GL3, SHC1, SHMT2, SLAIN2, SLC16A1, SLC16A3, SLC25A1, SLC25A10, SLC25A11, SLC25A12, SLC25A18, SLC25A22, SLC25A3, SLC25A4, SLC25A40, SLC25A5, SLC25A6, SLC29A1, SLC2A1, SLC35G1, SLC39A10, SLC3A2, SLC43A3, SLC4A1AP, SLC4A7, SLC7A5, SLIRP, SMARCA1, SMARCA5, SMN1, SMPDL3B, SNRNP200, SNRNP40, SNRPB, SNRPD1, SNRPD2, SNRPD3, SNRPG, SNRPN, SNX18, SORD, SOS1, SOS2, SPTAN1, SQSTM1, SRBD1, SRC, SRSF2, SRSF5, SRSF7, SSBP1, SSR1, ST14, STAT1, STIM2, STK38, STK39, STMN1, STT3A, SUCLG1, SUN2, SURF4, SUZ12, SVIL, TAMM41, TARDBP, TBC1D15, TBC1D9B, TBCD, TCF25, TCP1, TECR, THRAP3, TIMM44, TIMM50, TIMMDC1, TJP2, TK1, TLCD1, TLN1, TMA7, TMCO1, TMED2, TMED4, TMED5, TMED7, TMEM126A, TMEM14B, TMEM14C, TMEM160, TMEM161A, TMEM33, TMEM43, TMPO, TMSB10, TMX1, TNPO1, TOMM22, TOP1, TOR1AIP1, TPI1, TPM3, TPR, TRA2B, TRAF2, TRAP1, TRIM21, TRIM26, TRIM27, TRIM28, TRIM72, TRIP13, TRIP6, TRUB2, TSEN34, TSG101, TTLL12, TUBA1B, TUBA4A, TUBB, TUBB2A, TUBB2B, TUBB3, TUBB4B, TUBB6, TUFM, TVP23B, TXNDC12, UBA1, UBA52, UBB, UBC, UBE2O, UBE4A, UBR4, UBXN1, UHRF1, UPF1, UQCR10, UQCRB, UQCRC1, UQCRC2, UQCRFS1, UQCRH, UQCRQ, USP10, USP24, USP34, USP7, USP9X, USP9Y, VAPA, VAPB, VARS1, VCP, VDAC1, VDAC2, VPS29, VPS37B, WASL, WDR13, WDR26, WDR43, WDR77, WIPF2, WIPF3, WNT16, WWC1, XPO1, XRCC5, YBX3, YES1, YTHDF2, YTHDF3, YWHAB, YWHAE, YWHAG, YWHAH, YWHAQ, YWHAZ, ZC3HC1, ZFP91, ZNF638, ZYX
Column: 41467_2019_14224_MOESM27_ESM.xlsx-Fig6A-Prey

Genes (20): BRAF, FGR, GRB7, HDAC1, KLF11, LYN, MAP2K5, MAP3K7, MAP4K1, MAPK14, MAPK3, MAPK8, NME1-NME2, PXN, RALB, RIN1, RIPK1, RPS6KA1, RPS6KA2, TNK2
Column: 41467_2019_14224_MOESM27_ESM.xlsx-Fig6C-Bait

Genes (304): ABCE1, ACTB, AIFM1, ANKRD28, ANXA5, AP2A2, ARGLU1, ARHGEF6, ARHGEF7, ATAD3A, ATAD3B, ATP5F1A, BAG2, BOLA2, BRAF, BRIX1, C1orf35, CAD, CALU, CCAR1, CCAR2, CCT2, CCT3, CCT4, CCT5, CCT6A, CCT7, CCT8, CDC37, CDK1, CHERP, CLTC, COPA, CORO1C, COX4I1, COXFA4, CSNK1A1, CSNK1A1L, CSNK2A1, CSNK2B, CTSB, CYC1, DDX23, DGCR2, DHPS, DNAJA1, DNAJA2, DNAJB11, DPM1, DSG1, DSP, EEF1A1, EEF1G, EEF2, EFTUD2, EIF2S2, EIF4A1, EMC2, EMD, ERH, EXOSC8, FANCD2, FAR1, FGR, FKBP5, FXR1, GAK, GCN1, GIT1, GIT2, GRB7, GSTO1, H1-4, HADHB, HCK, HDAC1, HIGD1A, HIGD1C, HLA-A, HLA-C, HNRNPA2B1, HNRNPA3, HNRNPC, HNRNPCL1, HNRNPM, HNRNPR, HPX, HSP90AA1, HSP90AB1, HSPA1A, HSPA4, HSPA5, HSPA6, HSPA8, HSPA9, HSPB1, HSPD1, ILK, IMPDH2, IPO8, IQGAP1, IQGAP3, IVNS1ABP, KLF11, KPNB1, KRAS, LONP1, LRPPRC, LYN, MAGEB2, MAP2K1, MAP2K2, MAP2K3, MAP2K5, MAP3K2, MAP3K7, MAP4K1, MAPK1, MAPK14, MAPK3, MAPK8, MAPKAPK2, MAPKAPK3, MCAT, MCU, MGST1, MRPL12, MRPL16, MRPL23, MRPL3, MRPL32, MRPL4, MRPL43, MRPL55, MRPS10, MRPS14, MRPS17, MRPS2, MRPS21, MRPS24, MRPS26, MRPS27, MRPS28, MRPS34, MRPS35, MRPS5, MRPS6, MRPS7, MT-CO2, MYCBP, MYLK2, NEMF, NF2, NME1, NME2, NOC2L, NUCLEOLIN, NUDC, OTUD4, P4HB, PAK1, PAK2, PDCD5, PDCL3, PFDN1, PFDN4, PFDN5, PGAM5, PHB1, PHB2, PHLDA1, PIK3C2A, PKP3, PLBD2, POLR2L, PRMT1, PRPF19, PRPF31, PRPF4, PRPF8, PRPS1, PRPS2, PRPSAP1, PRPSAP2, PSMC4, PTK2, PTK2B, PURB, PXN, PYCR1, QPCT, RAF1, RALB, RANBP10, RANBP2, RAP1GDS1, RB1CC1, RBM10, RCN2, RIN1, RIOK2, RIOK3, RIOX2, RIPK1, ROCK1, RP9, RPF2, RPL10, RPL10L, RPL12, RPL13A, RPL14, RPL15, RPL18, RPL19, RPL22L1, RPL23, RPL23A, RPL27, RPL31, RPL32, RPL34, RPL35, RPL35A, RPL37A, RPL38, RPL39, RPL4, RPL6, RPP25L, RPS15, RPS20, RPS21, RPS27A, RPS6KA1, RPS6KA2, RPS6KA3, RPS6KA4, RPSA, RPTOR, RSL1D1, RUVBL1, S100A4, SACK1D, SART1, SDF2L1, SF3A1, SF3A2, SF3A3, SFN, SLC25A1, SLC25A11, SLC25A18, SLC25A22, SLC25A3, SLC25A5, SLC25A6, SLC39A7, SLC4A1AP, SNRPB, SNRPD1, SNRPD2, SNRPN, SPIN1, SPTBN4, SQSTM1, SRRM2, SRSF7, SSR1, TAF4, TCP1, THRAP3, TLN1, TMEM33, TNK2, TNPO1, TPI1, TPP2, TRIP6, TUBA1B, TUBA4A, TUBB, TUBB3, TUBB4B, TUBB6, TUFM, TXNDC12, UBA52, UBB, UBC, UQCR10, USP7, USP9X, VBP1, WARS1, WDR26, XPO1, YES1, YWHAB, YWHAE, YWHAG, YWHAH, YWHAQ, YWHAZ
Column: 41467_2019_14224_MOESM27_ESM.xlsx-Fig6C-Prey

Paper: PMC6981206 (part 6 of 6)
